Paper: PMC6311705
Gene lists read by software from the paper's tables and supplementary files (Rummagene). Names were converted to human gene symbols, whatever the organism studied; row order is not kept.

Column: v1.xml-Table_1-Unnamed_0; v1.xml-Table_2-Isoform
Genes (8): PRMT1 PRMT8 PRMT5 PRMT9 PRMT6 PRMT2 PRMT3 PRMT7
